Gene lists read by software from the paper's tables and supplementary files (Rummagene). Names were converted to human gene symbols, whatever the organism studied; row order is not kept.

Genes (6): CXCL17 PCNA CCND1 CDK2 UXT CCNE1
Column: animals-13-01757.pdf-0-Primer

Paper: PMC10252012
